Paper: PMC3851372
Gene lists read by software from the paper's tables and supplementary files (Rummagene). Names were converted to human gene symbols, whatever the organism studied; row order is not kept.

Column: 1297-9716-44-92.pdf-6-Gene
Genes (25): ADM, C3, CCL5, CCL7, CSF2, CXCL10, GAPDH, GCLM, HSP90AA1, IFIT3, IL10RB, IL15, IL1R2, ISG20, MARCO, MMP12, MX1, NME5, PYCARD, SLPI, SOD2, SPP1, TAP1, TLR2, TNFSF13

Column: 1297-9716-44-92.pdf-8-Unnamed_1
Genes (20): CD68, CD69, CES1, CSF2, CXCL10, DEFB124, IL15, MARCO, MPEG1, MSR1, NCF2, PCDHA6, SLPI, STK4, TLR10, TLR2, TLR3, TLR4, TLR5, TNFSF10

Column: 1297-9716-44-92.pdf-9-Unnamed_0
Genes (6): C3, IFIT3, IL15, MX1, ROS1, SOD2

Column: 1297-9716-44-92.pdf-9-Unnamed_1
Genes (15): ADM, CCL3, CCL5, EIF2AK2, IFI35, IFIH1, IFIT3, IFITM1, IFNA6, MXD1, PRKDC, SOD2, STAT2, TXNRD1, VCAM1

Column: 1297-9716-44-92.pdf-9-Unnamed_2
Genes (18): C3, CCL17, CCL20, CCL24, CCL3, CCL5, CCL7, CCL8, CCR5, CXCL10, CXCL13, IL10RB, IL15, IL1R2, SPP1, TLR2, TLR3, XCL1

Column: 1297-9716-44-92.pdf-10-STAT2
Genes (9): IFI44, IFIT1, IFIT2, IFIT3, IRF7, ISG20, MX2, OAS2, RSAD2

Column: 1297-9716-44-92.pdf-11-Gene_title_1
Genes (12): BCL2L14, BIRC3, BIRC5, CASP3, CCL5, CCL7, IL18BP, NME5, PYCARD, RIPK1, SPP1, TNFSF13
